Paper: PMC8364532
Gene lists read by software from the paper's tables and supplementary files (Rummagene). Names were converted to human gene symbols, whatever the organism studied; row order is not kept.

Column: 428_2021_3028_MOESM1_ESM.docx-0-Gene; 428_2021_3028_MOESM1_ESM.docx-1-Gene
Caption: Methylation analysis was performed as previously described [**1**]  (DOCX 18 kb)
Genes (11): FLNA, NSMCE3, MAGEA3, MAGEA11, MAGEC2, MAGEA1, MAGEA9, AR, UXT, MAGEC1, MAGEA2

Column: 428_2021_3028_MOESM1_ESM.docx-1-ENSEMBL
Caption: Methylation analysis was performed as previously described [**1**]  (DOCX 18 kb)
Genes (6): MAGEA11, AR, MAGEC1, UXT, MAGEC2, MAGEA2
